Gene lists read by software from the paper's tables and supplementary files (Rummagene). Names were converted to human gene symbols, whatever the organism studied; row order is not kept.

Genes (12): MERTK RHO CHM PDE6B MYO7A USH2A ABCA4 RPGR CEP290 CNGB3 RPE65 CNGA3
Column: 40123_2023_Article_862.nxml--Target_gene
Caption: interest in gene therapy to quickly bring therapeutically active agents to the clinic. From **3**  Clinical trials in various inherited retinal diseasesCNGA3CNGB3CNGB3 and CNGA3CHMRPE65CEP290MERTKPDE6BRHORPGRChR2 (optogenetics)ABCA4MYO7AUSH2AhRS1

Paper: PMC10776519
